Source: Rummagene, which extracts columns of genes from supplementary tables. Genes are given as human symbols even where the study used another organism, and not in the table's order.

Genes (28): ACE APOC2 ANKS6 ALG9 APRT ARL6 ADAMTS13 AHI1 ADA2 AGXT ACTB COA8 AGPAT2 ANOS1 AGT AP2S1 ATP6V0A4 ALG1 ABCC8 ALPL ALG8 ABCC6 ALMS1 AMN APOA1 AGTR1 ACTN4 AQP2
Column: mmc1.pdf-1-Unnamed_0

Genes (35): SLC3A1 FLCN HNF1B PKD1 ALPL PKHD1 UMOD NPHS2 HBB ABCC8 INF2 COL4A3 PAX2 COL4A4 TRPC6 PRKCSH GLA PKD2 CLCN5 WT1 SLC4A1 SLC2A9 NPHP1 CASR COL4A1 CFH CFI SLC7A9 CLCNKB COL4A5 TSC2 SLC12A3 ALG9 HNF1A GANAB
Column: mmc1.pdf-38-Unnamed_0

Genes (39): NF1 RET JAG1 EYA1 LMNA GCK WFS1 MEFV OCRL KLHL3 SEC63 PBX1 HNF4A ANOS1 OFD1 NOTCH2 APRT SMAD9 C3 CYP24A1 CD2AP GATA3 PHEX ATP7B NSD1 AVPR2 LMX1B FGA CUBN ATP6V0A4 CEL SCNN1B NR3C2 AGXT SLC5A2 PROKR2 CTNS SALL1 APOA1
Column: mmc1.pdf-39-Unnamed_0

Genes (39): AQP2 SLC12A1 CDC73 PTPN11 CA2 BBS2 CEP290 BMPR2 ADA2 ABCC6 REN CNNM2 FGFR1 SLC34A1 MYH9 NPHS1 BBS9 CACNA1S GRHPR CLDN19 ATP6V1B1 NPHP4 CAV1 AVP INS CLCN2 BBS1 GNAS CHD7 NR3C1 VHL FOXC1 SCN4A TSC1 FAN1 BSCL2 PDX1 ACTN4 BBS10
Column: mmc1.pdf-40-Unnamed_0

Genes (39): FAM20A HOXA13 GPC3 IQCB1 FOXC2 MAFB SCNN1A PTH1R SCARB2 GALNT3 KCNJ11 FGFR2 GSN KANSL1 NR0B1 RMND1 KCNJ1 PMM2 GLI3 RRM2B NEUROD1 IFT140 FN1 NPHP3 RPL11 HOGA1 MMACHC CYP27B1 FANCC FGF23 G6PC1 CUL3 NSDHL FOXP3 HSD11B2 MNX1 LRP5 CYP11B1 CPLANE1
Column: mmc1.pdf-41-Unnamed_0

Genes (13): SMC1A TRPM6 TP63 WDR19 SDCCAG8 TMEM67 SRCAP WNK4 THBD SOX17 SCNN1G TTC21B TXNL4A
Column: mmc1.pdf-42-Unnamed_0

Paper: PMC11403072
